Paper: PMC12705069
Gene lists read by software from the paper's tables and supplementary files (Rummagene). Names were converted to human gene symbols, whatever the organism studied; row order is not kept.

Column: elife-98289-supp1.xlsx-Table_B-Unnamed_5
Genes (172): PPP5C TSFM PINX1 MMP9 CDHR5 GIGYF1 GRB7 SH2B3 ERAP2 ZC2HC1A CUL2 ZPBP2 NAB1 PPP6R1 MAP3K8 MAPK3 MPV17L2 EAF2 ZNF777 RIPK2 SDCCAG8 ZFP91 TFR2 GTF3C2 FADS2 CDK2AP1 THBS3 PARK7 DOK6 RMI2 GOLGB1 IL12RB1 SLAMF6 TNFSF11 PRMT7 NDUFS1 VAV2 ETV7 IL1R2 UQCR10 TBX6 KASH5 EIF1AD TMEM87B SMPD3 UBA7 GNG3 LURAP1 RBM17 IL7 JARID2 SP140 IL12A NDFIP1 DAP ARHGAP27 YY1AP1 GNA12 SP110 OCIAD1 PPA2 CEP43 FAM167A SFMBT1 CD58 CTSH TSSK6 EEF1AKMT3 TRAF1 CCR7 SCHIP1 SULT1A1 NSUN4 SEPHS2 CD37 EIF3C ASCC2 BCL10 PPHLN1 TMBIM1 SNN MFSD6 IKZF3 TNFRSF14 PLEKHH3 ZMAT5 FCRL3 IFNGR1 OS9 PSKH1 AMZ1 SERBP1 EOMES ACP2 IL12RB2 MAST3 NR1H3 ZMIZ1 KIF5B PTGER4 SLC26A6 TCF7 PPM1F PEA15 SLC60A2 BLK CCDC116 CISD1 GDPD3 IRF5 THADA ST8SIA4 YJEFN3 TNPO3 ORMDL3 ZNHIT3 PDGFB CREM IFITM2 DGKD PTGIR ARHGEF2 CARD9 SCAMP3 UBASH3A SMURF1 SLAMF7 SNAPC4 AFF3 HORMAD1 CCDC88B ADCY3 RNASET2 PRKAR2A TNFSF14 IL6R IRF8 SENP7 COA8 ELMO1 KIF11 TMEM258 RBM6 SPDYE12 IQCB1 AHI1 ARFRP1 GTF2IRD2 GFI1 BANF1 NPIPB12 APEH CARMIL2 ZCRB1 LSP1 METTL27 TSPAN31 LRRC37A2 CD226 TMEM163 FDPS MAPK1 RFT1 TUFM RIT1 CTSS GSDMB TMEM52 RGS14 NEMP2 GSDMA GATA4

Column: elife-98289-supp1.xlsx-Table_C-Unnamed_4
Genes (457): SMAD2 EBF1 VDR NFRKB MYH11 RAD51 E2F5 LMO1 TAL1 HDAC1 HAND1 SMC1A CTCFL BPTF GTF2B ZKSCAN8 ZNF766 RELA TBL1XR1 NR2F2 HIF1A KAT2B TP73 EOMES JUNB HMG20A SMARCA5 NCOA1 SPI1 RAD21 STAT4 TF NOTCH3 ZNF143 ZNF274 BRCA1 CREBBP SRCAP BCL11A TP53 HINFP CENPT MLLT1 RBPJ MAF WNT3A CEBPG LYL1 FGFR1 THAP1 ILK HEY1 ZNF486 NUP153 HES1 CHRM2 FOXP1 EED NUP98 AGO2 SMC3 ZNF740 GRIP1 CREB3 PRDM14 TFAP2A SRSF3 RXRG DPF2 NR1H2 SIN3A ZEB2 CD74 STAT5A DEAF1 TET2 PYGO2 SOX9 POLR2A ZNF584 EPAS1 MED12 FOXH1 ZNF644 MEF2A BRD9 PAX5 MEF2D FOXA2 BATF3 BACH1 RCOR1 ETV6 HSF2 NR2F6 MAX PRAME TCF4 YBX3 ZNF589 HMGN3 SSU72 INO80 USF1 MED1 CDK8 BRD2 KMT2D GTF2A2 KLF1 E2F6 H1-5 FOXO3 SOX11 FOXO1 MYC EP300 ORC2 MTA2 CSDE1 IRF2 POU2F2 KDM2B PBX3 GTF2F1 STAT2 CCNT2 NOTCH1 CBX8 STAT3 TERT GTF3C2 HDAC4 TCF7L1 USF2 KDM4B SREBF2 GATA6 SUZ12 NR5A2 FOXP3 DDX20 CHD2 ZEB1 PRDM11 JUN ATF1 NFKB1 CDC5L NFYB PGR TRIM22 BATF MAFG NR2F1 EMSY DNMT3A MTA3 BCLAF1 ZNF197 PAF1 SON NANOG UBTF CENPC NSD2 LARP7 STAG1 SMARCB1 SREBF1 ETS1 ZNF75A CHD7 BCL6 SKI CIITA CD59 PKNOX1 ATF3 OTX2 MEF2B LDB1 ZNF639 CBX1 TAF1 SPIB SND1 TFDP1 SMAD1 ZKSCAN1 NFIA IRF5 SP140 POLR3D TCF12 TARDBP ETV1 TLX1 PDX1 CHAMP1 CBFA2T3 SIX5 CCND2 NCOR2 LMNB1 NCOR1 PRDM1 MAFF POLR3A ETS2 FOXM1 SP1 KDM3A NFYA ZBTB16 BACH2 KMT2A YBX1 TEAD4 CBX5 SMARCC1 NR3C1 IKZF1 RUNX1 TFAP2C HDAC6 BCOR RELB BRF2 HDAC3 ZNF83 CTNNB1 SOX2 TAF7 NFE2L1 DNMT1 LEO1 MBD2 RYBP E2F1 MIER1 SMAD3 PBX1 ARNT CTCF EGR1 HOXA11 FOXJ2 MYB ZNF483 JUND GATA4 STAT1 JARID2 POLR3G IRAK4 GATA1 MEF2C KDM6B MYOG GABPA RUNX1T1 TRIM28 MLLT3 KAT8 ASH1L CEBPB ARID5B ARID3A POLR2H ATRX SRF ZNF114 ZC3H8 COPS2 HNF1B HMBOX1 ADNP ELF1 RBBP5 ZIC2 ZNF175 REPIN1 BRD3 SMARCE1 ASCL1 ZFP42 CREB1 ZMIZ1 L3MBTL2 BRD4 PCGF2 SUPT5H SIRT1 CTBP2 SMAD5 GATA3 IRF9 DPF1 GLI2 ZSCAN29 PHF6 HLTF SMARCA4 THAP11 SIRT6 CBX3 SCML2 IRF4 NFIC PCGF1 PHF8 STAT6 BMI1 KLF13 MCM7 ESRRA ZBTB11 METTL14 ZNF57 PML JMJD1C NFATC1 NKRF KDM1A NR4A1 CAVIN1 TERF2 YY1 TCF7 RUNX3 IRF1 ZNF597 EPC1 ELK1 BHLHE40 ZNF318 KDM4A CDK7 NR2C2 KAT5 MAFK TSC22D4 MYNN PPARG CUX1 HMGN1 CHD8 TBX21 AFF4 GFI1B EZH2 AFF1 MCM3 ZBTB40 IRF3 KDM5C MEIS1 WRNIP1 ESR1 FOSL1 ID3 ZNF384 MCM5 FOSL2 PBX2 FOS CDK9 TRIM25 NKX2-1 ATF2 KLF16 ERG ZBTB2 NELFE DRAP1 HOXA9 EBNA1BP2 LMO2 KLF4 MAZ TEAD2 RXRA FOXA1 DIDO1 SP4 EGR2 NBN FLI1 TASOR RFX5 TAT ZMYM3 NFE2 NIPBL SUPT20H TET1 SETDB1 RNF2 KDM5B HNRNPLL CHD1 EZH1 E2F4 H2AZ1 STAT5B SETD1A ZNF24 BCL3 HCFC1 FOXK2 CBX2 CEBPD CDK12 GATA2 XRCC4 HSF1 CEBPA REST TBXT TRIM24 ZNF18 HDAC8 AATF POU5F1 HDAC2 REL GTF2E2 ZNF263 CBFB ZNF512 DNMT3B RFX1 TBP ZFX SAP30 SMAD4 ZZZ3 MBTD1 NRF1 ZNF410 ZBTB33 MXI1 KDM5A KLF5 TCF7L2 PTTG1 PSIP1 ZBED1 MORC2 SUMO2 CEBPZ ZBTB7A TERF1 HDGF SP2 LEF1

Column: elife-98289-supp1.xlsx-Table_D-Unnamed_5
Genes (237): TNPO3 BLK IRF8 PPP5C CIITA RIT1 ARID2 ATG16L1 MARK3 PLEKHM1 SP140 NAB1 KASH5 AHI1 HYCC2 RNASET2 LACC1 CCDC88B AMZ1 MIEN1 FADS3 GGNBP2 BCL10 TUFM MPV17L2 ZMAT5 ZNHIT3 MAST3 PTPN2 IRF5 ZMIZ1 GATA4 BANK1 KIF11 SENP7 AFF3 ELMO1 IL27 SPDYE12 BCKDK SART1 ZNF777 GTF2I TNFRSF1A CUL2 PPP6R1 IL6R OCIAD2 ATP2A1 SLC16A14 CD37 STAT5A LIME1 SLAMF6 JARID2 SULT1A1 POU3F1 IL12A DAP PKIA SUOX ZNF101 OS9 SCAMP3 MAP3K8 CD226 MAP3K14 TSPAN31 TMEM258 DGKD IL7 GDPD3 YJEFN3 RIPK2 EOMES BATF CCR6 IL12RB1 NDUFS1 CLN3 GFI1 CCNL2 NAGLU KCP TSSK6 CFAP20 SLC7A6 LAMB1 NCF1 CLEC2B ASCC2 SMPD3 FAM167A PIP4K2C TRAF1 MMP9 CD58 ESRP2 PHRF1 PDGFB RBM6 IQCB1 GSDMA MAPK1 RASGRF1 IMPG2 LURAP1 LRRC37A2 CTSS NPIPB12 HMG20A ZCRB1 IFNGR1 GNG3 MFSD6 UQCR10 BANF1 PRR14 NEMP2 TCF7 SMURF1 ZPBP2 CD40 SPMIP1 PTPN22 CREM TTYH3 LSP1 NADK GRB7 KIF5B CDK2AP1 TSFM TNFSF11 AARS2 CTSH ARRDC2 MST1 TBX21 PRMT7 ARFRP1 MPHOSPH9 SERBP1 GIGYF1 EIF3C TNFRSF14 MAPK3 CERS2 TMBIM1 PEA15 PRKAR2A DOK6 FMNL1 PPM1F CARD9 GPR137 CARMIL2 NR1H3 ZFP91 TMEM163 PARK7 TNFSF14 NFATC2IP ITLN1 SH2B3 TTC34 SELP KCTD13 TFR2 GSDMB FDPS EAF2 PTGER4 ADCY3 PLAU GOLGB1 FCRL3 RFT1 EEF1AKMT3 CAB39 SP100 IGFBP4 IKZF3 GON4L OCIAD1 SNN YY1AP1 SPRED2 FADS1 NDFIP1 HORMAD1 IL1R2 RGS14 CCR7 CCDC116 TNIP1 APEH NSUN4 RNF123 TMEM52 IGLL5 SLC50A1 YPEL1 ID2 SMARCE1 JAK2 UBA7 DAP3 INTS11 ST8SIA4 FADS2 TEAD2 UBASH3A EIF1AD SLAMF7 RMI2 ARHGAP27 CD69 SLC26A6 DNMT3A PSKH1 MED1 PPHLN1 ATP6V1F CARD11 ZFP90 NPIPB13 CD274 SDCCAG8 CDH1 IFITM2 VAV2 SFMBT1 PTGIR TMEM87B SP110 TBX6

Column: elife-98289-supp1.xlsx-Table_F-Unnamed_5
Genes (590): RIPK2 NRIP1 NLRC5 NAB1 MTMR3 DTYMK ACTRT3 SMARCA4 TNFRSF1A PHRF1 ALCAM PRXL2B KAT8 UBE2L3 IKZF2 KANSL1 TMEM258 PREP NPIPB13 PITPNM2 PPP1R3B PSTPIP1 KMT5A SAFB2 CAMK2A MAPT NCKIPSD IL12RB2 ZNF688 DHX40 ZC2HC1A SF3B1 RFT1 FNIP2 WDFY4 TSPAN3 PREX1 TMEM219 CATSPER1 PLA2G15 NEMP2 RNF123 CXCL5 SFMBT1 MARS2 PRKCB IL27 ZC3H7A ZNF300 SPNS1 PLCL1 DOK6 SHE IRF6 DRAP1 B9D2 COA8 ZNF280B RBMS3 PSKH1 DGKD PDGFB EAF2 ABHD11 SENP7 CCDC117 DDB2 IRF3 SPON1 DAP3 FDPS PRKAA1 IFNGR2 TBC1D1 CCR6 AHI1 YPEL1 SESN3 DENND1B TNNI2 NDFIP1 OS9 COG6 TAGAP RBM6 PSMD5 DALRD3 PTPRJ ARRDC2 STMN3 MSTO1 CAMK2G TBC1D17 ZNF777 ACSL6 POU2AF1 XAF1 METTL27 MPHOSPH9 GPBAR1 MACIR ARHGEF2 GDPD3 XRCC3 RPS6KA2 MERTK MSRA KIN CTSB CISD1 CFAP119 RAPSN CTSH CALM3 FKBP1B CTSK RASIP1 CIITA LRRC37A2 ORMDL3 CLNK SNN GLRX2 ARHGEF25 RREB1 FAM53B NAGLU TOM1 STARD10 PDE4A UBASH3A WIZ IL33R LAMB1 TMEM163 CEP97 PXK COQ8B CD244 IFITM2 C5 ARL17A NUBP1 CARD9 SNX29 SBK1 OCIAD1 CAVIN1 IRF8 MXRA8 SMIM3 ELMO3 CLN3 RAMACL IFITM1 GNG4 ADAMTSL4 GOPC LNPEP KIF3C DNMBP CTLA4 CXCR2 TCP11L2 ZNF101 TM9SF4 AAMP BCL2L11 MKRN2 FADS2 ZNF746 CSF2RB IL18RAP FIRRM AP3M1 ZNHIT3 NCK1 NPEPPS CARM1 BOLL ENTREP3 DAG1 NDUFA13 NR1H3 IL12RB1 ZGLP1 CKB GNAS NEURL2 FCGR2B ILF2 UQCR10 CTDSP1 KAT2A GDF15 ZGPAT MPV17L2 MADD HRAS SPN NUMBL TNFRSF9 TRAF1 ERI1 YY1AP1 IDUA PHKG2 SOX8 FOSL1 TBKBP1 ARPC2 CD5 FRYL YEATS4 PPHLN1 LACC1 FCGR3B GPR18 RO60 ZC3HAV1L TBX6 GSDMB PDHB CD6 PPIP5K2 IL18R1 HSD17B1 TRIP6 ERAP2 FEN1 ARFRP1 SH2B1 QTGAL LIME1 UCHL5 VEGFB TEX53 ZFP90 LASP1NB ANAPC1 BANF1 UBA7 ERBB3 ICAM1 CLDN4 PAM EPS15L1 CHEK2 IRF5 TIMCC FCRL1 ICAM4 FADS3 LRRC56 CEP170 MFHAS1 CEP72 CHCHD2 XPO5 PLCL2 NFKB1 ABCB9 RIT1 XBP1 GFI1 LCAT SCYL3 PEAK1 UQCRH MTRFR CFL1 PDLIM7 SPRED2 DACT3 EDN3 PLEKHM1 SLC9B2 ANKLE1 CPNE8 SNRNP35 IPMK TXNDC11 EPHB4 SULT1A2 CCDC116 ACP2 XPO1 CRY1 LAT VPS37C INPP5D CREM RILPL1 IRGM IL2RA PRSS53 ZNF831 CLK2 AGBL2 PRMT7 PPP5C TRAF3 GNB2 RXFP4 HHEX PARK7 EEF1AKMT3 RAVER1 DKKL1 DPEP3 RBM14 TMEM80 GBA1 SEPHS2 ELMO1 AVIL KCNJ11 IKZF4 IL7 HCN3 CORO1A TMEM39A SARNP B4GALNT1 ANO9 GDF11 TSSK6 UBLCP1 CD37 TUFM PLEK CBLB GOLPH3L MXD3 SDCCAG8 CCDC71 PDLIM4 SDHB RTEL1 KDELR2 MANBA ABHD6 SCAMP3 CELSR3 LMNTD2 GTF2IRD2 BLK ETS1 VAV2 CYP2U1 CCDC85B CTSS TAOK2 UBQLN4 APEH INPP5B RGS1 MGAT5 DCTPP1 TTC33 NPIPB12 GATAD2A NCF1 NFATC3 PPM1F ASCC2 H2BC21 FAAH RNF40 CUL1 ADCY3 P4HA2 EIF3C DEMA1 CCL20 NAA80 THBS3 TCAP PEX7 SLC2A4RG PADI4 DRC12 GNG8 GPC1 ICOSLG RNFT1 PRR33 SLC15A2 RASGRP1 ZNF664 POFUT1 STARD3 TRAF3IP3 NUSAP1 IMPG2 NCOA2 PIP4K2C MAST3 DPEP2 LRRC37A RGS14 ANKRD55 YJEFN3 STAT4 ALDH2 IQCB1 LBH PHGDH ATXN2L HEMK1 UBE2D3 SLC16A4 PTPN2 SCNN1D FAM162A EIF2B1 PPIF LIF FOXO1 AFF3 DEAF1 SMARCE1 PTGER4 RBPJ SLC15A4 DLD MAF SLC12A4 TET2 CUL2 IGFBP4 DNAJC30 RILPL2 ACD JAK2 CHSY3 FADS1 JARID2 RGS19 BCL2L15 CLEC2D GNA12 ITGAL ACAP1 NDUFAF5 STAT3 SMURF1 IFITM3 PTGIR CNBP RMI2 RAF1 FCRL2 RDH5 NDUFS1 MAP1S NTN5 MYRF BANK1 GPR65 YAF2 SLC22A5 LITAF SUGP1 S1PR2 OPRL1 OSGIN2 TEC PSMC3IP RNASET2 HSPD1 GMPPB SETDB1 SASS6 PLAU MAU2 NSF LURAP1 CLEC16A TNFRSF14 INKA1 ZBTB38 TNFSF11 RPS26 IL23R KLHDC8B ANP32B RCAN1 CD63 MAPK3 ZNF491 EIF1AD IL6ST TYK2 WDR90 CXCR1 MAZ KCTD11 IRF7 GPR141 MMEL1 ST8SIA4 PMPCA ATP10D LPAR2 MYBPC3 MAP3K8 GNB1 GTF2IRD2B CTSD GTF2I IKZF3 SGF29 CERS2 DCAF8 PPP1R35 HTD2 ITGAM TTC28 JAZF1 LSP1 PEX19 HMGXB4 ADAM15 SYT11 KRABD3 PLXND1 TNIP1 AP4B1 LRRIQ4 FAM167A QRICH1 MFSD6 KIF21B CLECL1 FCGR2A POLR1F MLX TXK NCF4 POFUT4 GALC BACH2 ZPBP2 ZMIZ1 BCL10 TNFSF15 CCDC88B TRIM14 TSFM DCLRE1B FCRL3 ZNF346 MARK3 DAP AKAP8 BCS1L INTS11 ZC3HAV1 CDK2AP1 DDX6 TTC34 KSR1 IL7R TDRD10 PRKAR2A DRC5 USP4 HORMAD1 MED24 ATG16L1 ANKIB1 ANXA9 USP40 SLAMF7 NSUN4 ITGA4 FBXL20 TMBIM1 SUOX PHF19 ETS2 FAM177A1 SLC26A6 SULT1A1 MUC1 GFOD2 TNFSF14 ARFGEF2 REL

Column: elife-98289-supp1.xlsx-Table_I-Unnamed_5
Genes (306): GNG8 RREB1 ZNF300 BANF1 PRKAA1 ZC3H7A NCF4 PAM NUSAP1 RAMACL KSR1 SULT1A2 CARD9 FOSL2 TNNI2 PEAK1 CD5 RGS14 BEST1 PPIF FADS3 PRKCB TRAF1 LIF TRAF3IP3 CEP97 AHI1 HTD2 ZNF688 RXFP4 SESN3 CISD1 ZC3HAV1L REXO2 HHEX IRGM TNFRSF1A ATG16L1 RPL24 LAMB1 ZC2HC1A METTL27 BECN1 PLEKHG6 DRC5 CALM3 PMVK CAVIN1 SMIM3 GOLPH3L DRAP1 RNASET2 HSPD1 CUL2 PPHLN1 CERS2 JAK2 MYNN LRRC32 CDK2AP1 ICOSLG NPEPPS TNFSF14 KDELR2 VAV2 MPV17L2 MRPL20 ABCB9 CCL20 UBQLN4 ADO SULT1A1 ASCC2 DAP3 SGF29 PHRF1 RPS26 TTC34 FDPS DGKE RAF1 PLCL1 RGS1 CYP51A1 ZNF831 PPM1F TUFM NFKB1 EPS15L1 CCDC88B IRF5 NR1H3 SNN GSDMB CTSD MYRF ZFP36L1 RIT1 TNFRSF14 GDPD3 KRTCAP2 MAPK1 PDE4A GPBAR1 NCK1 DPEP2 ITGA4 NPIPB12 CLN3 ORMDL3 NFATC3 THBS3 RGS19 MERTK JAK3 TBC1D10B GNAS PRR33 PSMC3IP CCDC116 AKAP11 ZBTB38 CCDC117 LSP1 YJEFN3 CD244 ANAPC1 SLC26A6 AFF3 PPP5C ELMO3 PDLIM4 NEMP2 UBE2D3 DLD KIF21B IL18R1 IRF7 AP4B1 ADCY3 CLEC2D NEURL2 CKB FAAH ZC3HAV1 RBM6 DOK6 CACNB1 MANBA ZFP90 IFITM3 CLNK TPPP MACIR ITGAL NDFIP1 EEF1AKMT3 TSACC KCTD11 RMI2 BACH2 GATAD2A TOM1 IFNGR2 SH2B1 TAOK2 CCDC85B SDCCAG8 SENP7 MARS2 CFAP119 INPP5B BANK1 NAGLU TTC33 BLK CD6 TRAF3 SFMBT1 DEMA1 UBA7 EAF2 PRXL2B MAP3K8 CUL1 FADS2 TBX6 IL6ST CXCR2 MMEL1 SCAMP3 SUOX PXK NCOA2 INTS11 ANKRD55 VPS37C SETDB1 PITPNM2 ETS2 CLDN4 DENND1B KMT5A LRRC37A2 REL TNFSF15 POLR1F NSUN4 OPRL1 TSSK6 LRRC37A PTGIR TNFRSF9 DAP IPMK PPP1R14B LCAT CLEC16A PIP4K2C FCRL3 CHEK2 CFL1 LNPEP MADD ILF2 PKIA APEH POFUT1 EIF1AD SLC12A9 PPP1R35 GNA12 SF3B1 MPHOSPH9 ZNRF3 TRIP6 GPR18 IL12RB1 NTN5 CAMK2G ABHD11 MUC1 ELMO1 ACP2 SYT11 ACAP1 FRYL IKZF4 ZGLP1 RNF123 IQCB1 TMEM258 PRELID3B PHF19 TTC28 ATG16L2 GBA1 RNF40 PLCL2 CELSR3 UBE2L3 MST1 NUMBL IL27 ANXA9 STAT4 JAZF1 FAM177A1 SPNS1 IL18RAP USP34 MTFR2 RILPL2 MAPK3 PARK7 ERAP2 SCNN1D MLX PRKCD RPS6KA2 TXNDC11 NIBAN1 DNAJC30 NLRC5 GTF2IRD2 MFSD6 KANSL1 MIEN1 LRRC56 LIME1 BCL10 CPNE8 TALDO1 AKAP8 WDFY4 SLC12A4 PSTPIP1 CEP170 HORMAD1 NHLH1 COPA ZNF746 P4HA2 FADS1 IKZF3 MAZ
